Paper: PMC4709875
Gene lists read by software from the paper's tables and supplementary files (Rummagene). Names were converted to human gene symbols, whatever the organism studied; row order is not kept.

Column: 12863_2015_Article_324.nxml--Symbol
Caption: association studies have reported several candidate genes for loci associated with arterial stiffness (Table **6**)  Candidate genes for loci associated with arterial stiffness (cfPWV) in humansFURINIGF1RMEF2ACHSY1PACE4ADD2TACR1ADRA2BIL63′-BCL11B gene desert
Genes (9): IL6 FURIN CHSY1 ADRA2B ADD2 MEF2A PCSK6 TACR1 IGF1R
